Paper: PMC11996877
Gene lists read by software from the paper's tables and supplementary files (Rummagene). Names were converted to human gene symbols, whatever the organism studied; row order is not kept.

Column: jci-135-176631-s132.xlsx-Fig_3H-Unnamed_0
Genes (26): AKAP12, ANXA2, ANXA3, B2M, C4B, CD44, EMP1, FBLN5, FLNC, GADD45B, GBP2, GFAP, HSPB1, IFITM3, IGFBP3, LGALS3, S100A10, S100B, SERPING1, SLC22A4, SPHK1, SRXN1, SULF2, TNFRSF12A, TSPAN4, TUBB6
